Gene lists read by software from the paper's tables and supplementary files (Rummagene). Names were converted to human gene symbols, whatever the organism studied; row order is not kept.

Genes (17): CXCR4, IL17A, CX3CR1, CD14, CD4, CCR2, PDCD1, CD19, NCAM1, SELL, CD7, IL3RA, PTPRC, IL4, IL10, CEACAM8, IL7R
Column: 41591_2023_2243_MOESM3_ESM.xlsx-Supplementary_Table_17-Marker
Caption: swabs were utilized as previously described in multiple studies of gut microbiota in ICU patients11,19–**2**  Supplementary Tables 2–17

Paper: PMC10115642
